Paper: PMC12644769
Gene lists read by software from the paper's tables and supplementary files (Rummagene). Names were converted to human gene symbols, whatever the organism studied; row order is not kept.

Column: 41467_2025_65277_MOESM3_ESM.xlsx-SD3-Unnamed_25; 41467_2025_65277_MOESM3_ESM.xlsx-SD3-Unnamed_26
Genes (57): AHR, ANKRD13C, ANKRD27, AP3D1, BCL10, CCDC134, CEBPA, CNOT10, COG6, CSF2RB, CSK, CUL5, DIAPH1, GGNBP2, HCAR2, HCAR3, IL12RB2, IL1B, IPMK, IRF3, JAK1, JAK2, KAT2A, KLRC4, KPRP, LGALS9, MAPK1, MUC1, NEK9, PFKFB3, PIGX, PIK3R5, PKIG, PLCG2, PPP6R1, PRKD2, RASA2, RCOR1, RIT1, SETD2, SGF29, SH2B3, SH3GL1, SHOC2, STAT3, TCF7L2, TEAD2, TENT4A, THRA, TM2D1, TNFAIP3, TNRC18, TRAF6, UBE2L3, VPS52, WNT2, ZNF774

Column: 41467_2025_65277_MOESM3_ESM.xlsx-SD9-Supplementary_Data_9_Single_guide_RNA_sequences
Genes (38): AHR, ARNT, CCDC134, CSF2RB, CSK, CUL5, GNAI2, GSK3B, IL10RA, IL10RB, IPMK, IRAK4, IRF3, JAK1, JAK2, JUNB, MAP2K1, MAPK1, MIDN, MYD88, NAA38, PLCG2, PRPF39, PTH, RIT1, RNF7, SENP8, SGF29, SH2B3, TBK1, TIRAP, TNFAIP3, TNRC18, TRAF6, TXNDC15, WAS, WIPI2, ZFP36
